Paper: PMC8469734
Gene lists read by software from the paper's tables and supplementary files (Rummagene). Names were converted to human gene symbols, whatever the organism studied; row order is not kept.

Column: biomolecules-11-01311.nxml--GENE
Caption: optimum for their activity: acid SMase (aSMase), neutral SMase (nSMase) and alkaline SMase (alkSMase) (**Table 1**)  Genes encoding for sphingomyelinases. ENPP7, ectonucleotide pyrophosphatase/phosphodiesterase; SMPD, sphingomyelin phosphodiesterase; alkSMase, alkaline sphingomyelinase; aSMase (s), secretory sphingomyelinase; aSMase (e/l), sphingomyelinase associated with the endosomal/lysosomal compartment; nSMase, neutral sphingomyelinase; MA-nSMase, mitochondrial-associated neutral sphingomyelinaseENPP7SMPD1SMPD2SMPD3SMPD4SMPD5
Genes (5): SMPD3, SMPD4, SMPD1, ENPP7, SMPD2
